Paper: PMC12164272
Gene lists read by software from the paper's tables and supplementary files (Rummagene). Names were converted to human gene symbols, whatever the organism studied; row order is not kept.

Column: ja4c15036.nxml-5-group
Genes (6): C6orf47, BAG6, MSH5, PRB3, GPANK1, CLIC1
